Gene lists read by software from the paper's tables and supplementary files (Rummagene). Names were converted to human gene symbols, whatever the organism studied; row order is not kept.

Genes (30): ADGRA1 ADGRA2 ADGRA3 ADRB1 ADRB2 AVPR2 CALCR CCR5 CRHR1 CXCR2 FZD1 FZD2 FZD4 FZD7 GIPR GLP2R GPR135 GPR31 GRM2 GRM5 GRM7 LHCGR LPAR2 LPAR5 LPAR6 OPRK1 OR2A1 P2RY1 P2RY12 PTH1R
Column: v1.xml-TABLE_II-IDa

Genes (10): FZD1 FZD10 FZD2 FZD3 FZD4 FZD5 FZD6 FZD7 FZD8 FZD9
Column: v1.xml-TABLE_IV-Receptor

Paper: PMC4968410
